Source: Rummagene, which extracts columns of genes from supplementary tables. Genes are given as human symbols even where the study used another organism, and not in the table's order.

Genes (26): SCN4B ACTC1 KCNH2 GLA TNNC1 MYL2 TPM1 TNNI3 LAMP2 DSP DSG2 RYR2 SCN5A KCNE1 KCNQ1 TNNT2 CSRP3 MYBPC3 PLN PKP2 KCNE2 MYL3 PRKAG2 MYH7 TTR KCNJ2
Column: mmc1.docx-0-Gene
Caption: TNNT2, TPM1, TTR, DSG2, DSP, KCNE1, KCNE2, KCNH2, KCNJ2, KCNQ1, PKP2, RYR2, SCN4B, SCN5A; **Table S1**  Table S1Design of multigene panel

Paper: PMC7985525
